Paper: PMC12543253
Gene lists read by software from the paper's tables and supplementary files (Rummagene). Names were converted to human gene symbols, whatever the organism studied; row order is not kept.

Column: ABR-14-99.nxml-Table_3-Genes
Genes (8): E2F4, FLI1, FOXA2, HNF4A, MITF, SMAD3, SPI1, VDR

Column: ABR-14-99_Suppl1.pdf-0-Name
Genes (22): ACACB, ACADS, AHCY, AMPD1, ASPA, BEST2, CHGA, CSE1L, DHRS11, E2F6, FXYD1, MRGBP, MT1M, NAAA, NME1, PLCD1, PLCE1, PYY, RDH5, SCD, TGFBI, TRIB3

Column: ABR-14-99_Suppl1.pdf-0-Name_1
Genes (22): ACYP1, ALPI, AMZ2, AOC3, ATOX1, AURKA, BMP3, CLCA4, EIF2S2, GAS7, NAA10, NAALAD2, NUP205, PEG3, POP1, PSRC1, PTPRZ1, RRP7A, SLCO2A1, SNAP25, SORBS1, TMEM14A

Column: ABR-14-99_Suppl1.pdf-0-Name_2
Genes (22): AP1S1, CD96, CERT1, CPT2, CXCL2, DDB1, DGCR2, ELMO1, ENTR1, FSCN1, GLS2, IGFBP6, NUP155, NUP85, P3H1, PPT1, SLC26A3, SMNDC1, SNRPD1, SYTL2, TOPBP1, VEGFD

Column: ABR-14-99_Suppl1.pdf-0-Name_3
Genes (22): APEX1, ASCC3, CALU, CLCN2, CSTF2, CUL7, DDX23, DNTTIP2, MROH7, QDPR, RAB6B, RARA, RIC3, SLC3A1, SLC6A9, SNU13, STAT4, SV2B, TSPAN1, TUBB3, VAPA, ZNF219

Column: ABR-14-99_Suppl1.pdf-1-PLCL2
Genes (24): ADH1A, BMP5, C7, CCND1, CCT6A, CD36, CHP2, CITED2, CXCL12, EDN3, GPX3, HSD11B2, IL6R, KPNA2, LIFR, MMP28, NR5A2, PDE9A, PUS1, SCIN, SST, TCF21, TESC, TKT

Column: ABR-14-99_Suppl1.pdf-1-FANCF
Genes (24): ABCA1, ACBD4, ACP1, AHSA1, CCR10, CEP55, CHP1, CTSH, DUS4L, EEIG1, ENTPD5, GPA33, GSTZ1, GTF2E2, INTS6, KIAA0513, MAF, METTL13, MS4A4A, NCAPD3, SEMA4G, SNTB1, SS18L2, TRMT11

Column: ABR-14-99_Suppl1.pdf-1-RBL1
Genes (24): AARS1, BCL2L1, CDKN2B, CPSF6, CRK, CUL4A, EMC8, FBXW4, GIMAP6, MCM7, MS4A1, NAA15, NIP7, ORC5, OTC, PHLDA1, POLE2, PPP2R3A, PROSER1, PRPF4, TBPL1, TNRC6B, TTPAL, ZWINT

Column: ABR-14-99_Suppl1.pdf-1-ASCC1
Genes (24): ACVR1, AKAP11, CASK, DENND3, DIS3, DTNA, DZIP1, EPS8L3, EXOSC4, GDPD5, GNAO1, GUF1, HYAL3, LSM8, MINDY1, MRPL19, MRPL35, OMD, PFDN2, SMARCA4, TACR2, THEM6, THOC7, TUBA1B

Column: ABR-14-99_Suppl1.pdf-2-ASAP3
Genes (23): ABCA6, ADH1C, AKR1B10, ANK2, B3GALT4, BCAR3, DARS1, DENND2A, FHL1, FOLR2, GCG, JADE3, JAM2, LGALS2, MEF2C, NEDD4L, OGN, P2RX1, PDGFD, POP7, SETBP1, SOX10, TNFRSF13B

Column: ABR-14-99_Suppl1.pdf-2-AHNAK
Genes (24): CCNB1, CYP2C18, FCER2, HDAC2, HSD17B2, IRF4, LAMA2, LSM7, MAP3K14, MAST2, MOCS1, MPI, PLCG2, PSMD7, RALGAPB, RGS10, RNF43, SLCO1B3, SNRPG, SS18L1, SYNGR1, TIMP1, TMT1A, YEATS2

Column: ABR-14-99_Suppl1.pdf-2-GALNT12
Genes (24): ADAP2, APMAP, CA10, CHODL, CIAO2B, DDX10, EIF4A1, FADS1, KIF23, METTL1, MFAP2, NAT2, NOP2, PAFAH1B1, PAXBP1, PEX5, RAB5B, RPP25, SLIT3, SPP1, TIMM9, TSPAN5, WAS, WDHD1

Column: ABR-14-99_Suppl1.pdf-2-PCSK1N
Genes (24): APOBEC3C, CHFR, DUSP10, EIF2S1, EXPH5, HRC, MEP1A, MRPS15, NFASC, PACC1, PIP5K1B, POLR2C, SCN11A, SERPINA5, SF3B3, SLC22A17, SRSF1, TMA16, TOMM70, TRAM1, TRIM28, TRIM32, WNT2, ZNF135

Column: ABR-14-99_Suppl1.pdf-3-MT1G
Genes (24): ADAM28, APOBR, CD177, CHGB, CLEC10A, CTSG, DHRS9, EPHX2, FABP4, GHR, GLO1, IL11RA, KCNMA1, MT1F, OSBPL1A, P2RX4, PGCKA1, PRPS1, RAE1, RELN, RRM2, SSBP2, SYNE3, TPD52L2

Column: ABR-14-99_Suppl1.pdf-3-LONP1
Genes (23): ANKRD12, ARID3A, C6, CCT3, CNGA3, CNR1, CSNK2A2, DDX21, DNMT3B, FAM174C, GEMIN6, GRIA3, HEXIM1, LDHA, NXT1, P2RY1, PPRC1, RNF19A, RPL8, SPINK2, SUPT3H, TSLIG3A, ZNF74

Column: ABR-14-99_Suppl1.pdf-3-RAD51C
Genes (24): APRT, B4GALT7, C8G, CPED1, DHRS3, FCGRT, FXR1, GDE1, KBTBD2, MET, MGAT4A, NELL2, NEURL1, PLSCR4, PTGDR2, PTPRG, RERE, RFC2, SERINC1, SH3BP1, SKP2, TRIM36, WDR18, ZNF277

Column: ABR-14-99_Suppl1.pdf-3-DDX54
Genes (24): ABCG1, ABR, ACD, CCNE2, COPZ1, G0S2, GSPT1, HYAL2, MACIR, MOGS, MVP, NUP160, PLCB2, POLM, PPIH, PPP1R13L, RAB11FIP3, SAFB, SLC6A6, SPHK1, SPON2, STX10, TACC3, VARS1

Column: ABR-14-99_Suppl1.pdf-4-CD209
Genes (24): C1orf21, CBX7, CDK5RAP1, EMG1, F13A1, GDPD3, GPM6B, HOMER1, IRAG2, KLF9, KRT23, LARGE1, LILRB5, MB, MFAP4, NAP1L1, NDRG2, NOVA1, PODXL, RIOK3, SLC7A11, TESK2, TNFRSF17, YTHDF1

Column: ABR-14-99_Suppl1.pdf-4-RTF2
Genes (24): ABCE1, ADA2, ADGRL3, AGO2, ARHGEF6, CADM3, CD160, DUSP12, EFHC2, FBL, IL10RA, KLF12, LAMC2, LTC4S, MAP2K6, RALGPS2, RTN1, SCNN1A, SLC66A2, STOML2, TRAF3IP3, TRIM9, URB2, ZNF239

Column: ABR-14-99_Suppl1.pdf-4-GOLM1
Genes (24): CD22, CDKN3, CRYAB, CSF1, DNAAF5, ENOPH1, ILF2, INSIG1, KANSL2, MAN1A1, MTHFD1, NAA60, NSMF, PBK, PDCD2, POGLUT2, PRPH, SPINT1, STAB2, TAGLN3, TIMM10, TRAK2, UGDH, ZNHIT3

Column: ABR-14-99_Suppl1.pdf-4-RPL19
Genes (24): ABCC8, ARHGEF18, BNC2, CAD, CDC7, EEF1B2, EPHA7, GAL3ST4, GAPDH, GATD3, JPT2, LRRC1, MARCHF3, MYO1D, NARS2, NR2F6, PCSK6, PSMD1, SLC35B1, TDP1, TIMELESS, TRAP1, TSC22D3, ZNF692

Column: ABR-14-99_Suppl1.pdf-5-WDR3
Genes (24): ADNP, AKAP7, CCT5, CHST5, COL4A6, DDX39A, HOXD1, MATCAP2, MPPE1, MTM1, MYH11, NAALADL1, NCOA1, PFDN4, PLA2G10, POLD4, RNF125, SCAPER, SCG2, SLC75A1, TALDO1, TCFL5, ZBTB16, ZER1

Column: ABR-14-99_Suppl1.pdf-5-LAMA1
Genes (24): BPNT1, C19orf53, CD1D, CDK7, CFB, DIMT1, EREG, FCMR, INTS7, KARS1, MFN2, MTF1, NNAT, PDIA6, POLR3C, RFC4, RHBDF2, RUVBL1, SRSF9, TLR7, TRIM24, TSEN34, TUBA4A, ZPR1

Column: ABR-14-99_Suppl1.pdf-5-POLR2D
Genes (24): BRCA1, BTNL8, CASQ2, CD19, CD4, CLPP, DOK4, FLII, IDE, ITGAL, ITGB1BP1, KCNAB1, KCTD9, LPCAT1, MFSD12, MMP15, NPAS3, NTRK3, PKNOX2, RAB36, RFX5, RNPS1, S100A2, TMEM158

Column: ABR-14-99_Suppl1.pdf-5-OSBPL10
Genes (23): ARHGAP28, CCNE1, EPHB3, FBXO21, FGFR2, GRINA, HLA-DOA, KDELR2, MGST3, MIPEP, MKI67, NEUROD1, NOL6, OLR1, OXTR, POLQ, PSKH1, PTK2B, SNRPA, SRP72, TP53I3, UFD1, WARS1

Column: ABR-14-99_Suppl1.pdf-6-SMPD3
Genes (24): AGTR1, ANGPTL7, COL4A5, COLEC12, DDX47, DEF8, FGF9, GNPDA1, HMGCS2, HTR4, KIF1C, LY9, NAE1, PDE5A, PGM5, PLPP3, PREB, RHEB, ROGDI, SIDT2, SSPN, TOX, VEGFA, ZSCAN18

Column: ABR-14-99_Suppl1.pdf-6-MPP5
Genes (24): ACTL6A, ANO10, ATIC, BAALC, CTDSP1, DNAJC4, FAM162A, GAD1, GFRA3, IFITM2, IMPDH1, ITPKA, LHPP, NIT1, PARM1, POLR2I, RIOX1, SEC23B, SET, STC2, TBC1D31, TCN1, TMPRSS3, TRIM3

Column: ABR-14-99_Suppl1.pdf-6-INPP5J
Genes (24): AVIL, CCNC, CIAPIN1, CSTF1, DBF4, EED, FUCA1, FUT8, FZD3, GFUS, GNL2, MYDGF, NBN, NLE1, NTAN1, PHLDA2, POLR1G, PYCR3, SCRIB, SLC6A16, SLC7A1, TNXB, TRA2B, VAV1

Column: ABR-14-99_Suppl1.pdf-6-VPS4B
Genes (24): ADISSP, ANGPT2, ARID5B, CAMK2N1, CDC42BPA, CIB2, COL5A2, COL7A1, DNPH1, DSCC1, EIF3I, HSPA9, LMBRD1, LSG1, NAT9, NME7, NT5DC2, PALB2, POLR3D, PRKDC, RAB8A, RANBP2, SGCG, SLC29A1

Column: ABR-14-99_Suppl1.pdf-7-MS4A2
Genes (24): A1CF, AKAP13, ASXL1, BCAP31, C1GALT1, CFH, CMA1, DACH1, DHRS1, FAXDC2, GPM6A, HSD3B2, MT1X, NCAM1, PGAP3, PLAAT2, PPP1R14D, RAB5IF, RBCK1, SYNC, TENT5C, TMPRSS2, TRAF3IP2, XDH

Column: ABR-14-99_Suppl1.pdf-7-SMYD2
Genes (24): A2M, ASPH, C2CD2, CCL19, CFAP410, CMC2, EAF2, EPHX1, FANCI, GRAMD4, HNRNPA0, KCNK3, KIF13B, MMP1, NOP14, NUP107, P2RY2, PSD3, RGS9, SCAMP2, SEC61G, SLC26A2, TMEM50A, ZSWIM8

Column: ABR-14-99_Suppl1.pdf-7-ITPA
Genes (24): ANOS1, BARX2, CD1C, CDK3, CHEK1, CHTOP, CMKLR1, DAO, DNM2, GFOD1, GINS3, HAUS7, NAMPT, NDRG1, ODC1, PARPBP, PDZD8, PEMT, PRKG2, PTP4A3, REG1B, TBC1D9, TMEM123, TRMT61B

Column: ABR-14-99_Suppl1.pdf-7-KLK6
Genes (24): ACTR3B, ASTN1, DCAF13, DDX31, E2F5, EGLN3, FASTKD4, FBLN2, FIRRM, GPC4, HADH, MARCKSL1, MTPAP, ODF2, PNO1, PRSS3, RNF14, SEPTIN2, SRM, TECR, TRAPPC10, UBAP2L, UGT2B28, ZNF207

Column: ABR-14-99_Suppl1.pdf-8-SLIT2
Genes (24): ATP8B4, BMP6, CAPN9, CCL13, CDR2, CGREF1, CHMP1B, FCRL2, FOXO1, GALNT6, GAR1, GAREM1, HERC3, HLF, ITSN1, LACTB2, NIPAL3, PDE4D, ROR1, SPON1, STARD5, SYP, TRAF5, ZNF263

Column: ABR-14-99_Suppl1.pdf-8-CEP72
Genes (24): ACOT11, B3GALT5, CDC16, CETN2, CLEC3B, CXCR5, EBNA1BP2, FGFR3, FMO5, GSTM5, HEATR1, LGR5, MIOS, MYLK, NSG1, PPAT, RNF113A, SMAD3, STK3, TPD52L1, TTK, TUBG1, UPF3A, UTP18

Column: ABR-14-99_Suppl1.pdf-8-CHAF1B
Genes (24): AGO3, ATP8A1, CAPN3, CEACAM1, CLIC5, DIAPH3, DRG1, EFNA3, GORASP2, GTF2F2, KCNN3, LIN7B, MBNL3, MRM2, NEDD9, PAM16, PTGS1, PTN, RSL1D1, SDAD1, SLAMF1, SUPT16H, TRIAP1, ZMIZ1

Column: ABR-14-99_Suppl1.pdf-8-STMN4
Genes (24): ACAA1, ASF1B, COL1A1, CTDSP2, DCLRE1B, DNAJA3, EIF2S3, FAM13C, FEZ2, FXYD5, GCA, HNRNPA1, INA, KRT8, LRRC20, MYO19, PLP2, POLR3K, RC3H2, RPS3, SYBU, TMEM74B, VIP, WDR4

Column: ABR-14-99_Suppl1.pdf-9-PIK3CG
Genes (24): ADRA2A, ATOSB, CCL8, CRADD, CSRP1, DNAAF11, DYNC1LI2, FAM50A, KAT6B, KCNE2, MAN1C1, MAOB, MAPK7, PELI2, PGAP4, PLIN1, PNOC, PUF60, RHOF, SART3, SCRG1, SIDT1, TAPT1, UST

Column: ABR-14-99_Suppl1.pdf-9-CXCL1
Genes (24): AHCTF1, ASNS, BID, CCNA2, CENPA, CLIC2, DAAM2, DNAJA1, EFEMP1, EIF3H, ENC1, FERMT1, FKBP5, GSN, HDGF, KIF20A, MTMR11, PLAT, POT1, PUM3, SCN2B, SOX4, SRPX2, TGIF1

Column: ABR-14-99_Suppl1.pdf-9-WASL
Genes (24): CCT8, CD55, CHSY1, CLIP3, DFFB, FLRT1, GEMIN4, HSPA14, LETM1, LIMS1, MEF2D, MOCOS, RASGRP2, RPL4, SCN3A, SDK2, SGTA, STT3A, SURF1, TGDS, TMBIM4, TTLL7, UQCRC1, ZDHHC7

Column: ABR-14-99_Suppl1.pdf-9-NAT1
Genes (24): ATG101, AUNIP, CLEC5A, CXCL10, GORASP1, HDHD5, HOXA6, HSD17B11, LARP1, MICAL2, MRPL4, MSH6, NABP2, NIBAN1, PHKA1, PRKACB, PSMD10, RECQL4, RNASE6, SARS2, SIM2, SPATS2L, TRAIP, VTI1B

Column: ABR-14-99_Suppl1.pdf-10-SEL1L
Genes (24): BCL2L2, CADM1, DNAJB1, DPP6, DPYD, EPM2A, FAM117A, FAS, IL1R2, KIF5B, LY6G6D, MEST, MTMR9, OLFML3, P3H4, PIR, PPP1R3C, RCAN1, SPINK5, SRSF5, TENT5A, TIGAR, TRIM10, ZNF264

Column: ABR-14-99_Suppl1.pdf-10-TBCA
Genes (24): AQP8, CENPQ, CYP27A1, DDX18, DOLPP1, DPF3, DUSP26, ECHDC2, EIF3E, KCNB1, LTK, MTX1, PC, PLEKHG6, RRP15, SNRPB, SYNGR2, TEF, TELO2, TGIF2, TNFRSF10B, TRPM4, TTF2, TUBAL3

Column: ABR-14-99_Suppl1.pdf-10-SNRPD2
Genes (24): EFNA5, EIF3D, FOXD2, GPD1L, MAP3K2, MCUB, MTREX, NCF4, NDUFA7, NOD2, PACSIN2, PAQR4, PSMB9, REEP2, RPS19, SAP30, SLC16A5, SLC1A1, SNX15, TENT4A, TJP3, TRIM29, UBE2H, ZBTB7B

Column: ABR-14-99_Suppl1.pdf-10-HAUS6
Genes (24): AEN, C4BPB, CDX1, COX8A, CPAP, EFS, ENTREP3, EYA2, GAK, ILF3, LZTS3, NDUFV1, OPN3, PLAU, PLK1, RAP1A, RPS5, THRB, TM9SF4, TMEM184B, TOM1L2, TOMM40, TUBB4A, ZFC3H1

Column: ABR-14-99_Suppl1.pdf-11-ABHD18
Genes (24): ADRB1, ANXA3, ATOH1, B3GALT2, CD40LG, CERK, CES2, CLCN5, CPA3, CYB5B, FAM149A, GAS2, GPLD1, GREM2, LPAR1, MRPL41, POLR3F, SGSM3, SLC2A5, SMPD1, TSEN2, TWNK, ZBED8, ZMYM1

Column: ABR-14-99_Suppl1.pdf-11-ADCY9
Genes (24): ADCY6, AGK, ANPEP, ARHGAP17, BLK, C1QTNF3, EIF6, FUT1, GOLT1B, LYRM1, MFAP5, PBX1, PIGZ, SEMA6D, SRD5A1, STMN1, SYNJ2BP, TARBP2, TNS2, UBA7, UCHL3, VGLL4, VPS13D, WNT5B

Column: ABR-14-99_Suppl1.pdf-11-NAP1L4
Genes (24): ALCAM, ARHGEF16, BHLHE40, CRYZL1, DDX50, ESYT1, FCHO1, GFRA1, IFT81, IL2RG, MSX1, MUL1, MXD4, NSMAF, NSUN5, OTUB2, PHF1, PHF20L1, POLR2F, PPARD, SLC35A2, SLC46A3, UCK2, ZNF211

Column: ABR-14-99_Suppl1.pdf-11-FEZ1
Genes (24): ADCY3, BYSL, CARHSP1, CDCA3, CPD, DCPS, DDX56, DPAGT1, DUS1L, GART, GINS4, LRRC42, MED28, NCOA4, NOS3, PER1, PRKAR2B, SEH1L, SLC49A3, TRIP6, TSLIG2, U2AF2, YBX3, ZNF668

Column: ABR-14-99_Suppl1.pdf-12-XPO1
Genes (24): ABHD6, ADGRB3, AMT, ARL4D, CAMK1D, CAMK2G, COL9A3, CROT, DGKA, FAIM, GNG7, IARS1, ITGA8, KRT12, LAMA3, MIA2, NEO1, PCMTD2, POU2AF1, PTPRH, SCGB2A1, SIK3, SLC7A6, ZNF134

Column: ABR-14-99_Suppl1.pdf-12-CFD
Genes (24): ABCA5, ABCC10, CA4, CAPRIN1, EPRS1, GSTM1, IMPDH2, MARS1, MYOM1, MYOT, NCAPG, NUP133, PEX11A, PSME4, PTPN21, RHOT1, RPL36, SLC17A4, SNRPA1, TNFRSF11B, TOMM34, TRIP13, TRIT1, VPS35L

Column: ABR-14-99_Suppl1.pdf-12-STX12
Genes (24): ALG5, ATG4A, CCL23, DPEP1, EIF1AX, ESPL1, FEM1B, GLCE, KLRC3, NSG2, NUP62, NUP62CL, NUP98, PHF14, PHLDB1, PMS1, POU6F1, PRMT1, RBBP7, RPGRIP1L, SQOR, SYNPO, TNFRSF1A, ZWILCH

Column: ABR-14-99_Suppl1.pdf-12-SLC27A5
Genes (23): ADAM9, ADAMTS6, AP1B1, CEP57, COG5, DCN, DELE1, DESI1, DSG3, FKBP4, HNF1B, HPS1, KNTC1, LAS1L, MME, PCNP, POLR1F, RAVER2, RGL1, SDHD, SLC35D2, TEDC2, UBE2N

Column: ABR-14-99_Suppl1.pdf-13-EPHA4
Genes (24): ACTR5, ADH1B, ADRM1, BEND5, CTNND2, CYP4F12, DENND5B, ECI2, ERO1A, FBLN1, HSPB3, MAPK10, MAPRE1, MOGAT2, PDE2A, PLD1, PSMA1, PTGER4, RNF114, RRP1B, RWDD2A, SLC7A5, UGGT2, VPREB3

Column: ABR-14-99_Suppl1.pdf-13-MDC1
Genes (24): BORA, CCP110, COPS6, DNAJC9, ERN2, EXOSC8, FZD6, HACD3, HPCA, KCTD14, KPNA3, LAGE3, LRRC19, LYRM4, MINAR1, NUP37, PTRH2, RAB22A, TBC1D4, TCF3, TLN2, TOP2A, TST, ZNF473

Column: ABR-14-99_Suppl1.pdf-13-SOD2
Genes (24): BDH1, BRCA2, CDCA8, CGRRF1, CLDN1, CSTF3, DUSP4, FIBP, FLI1, GPN1, IPO9, KLK1, MMRN1, PCDH9, PGM1, PHGDH, PNPO, PSMC2, PTPRR, RUNX1T1, RXRA, SH3GL2, SLCO4C1, ZNF304

Column: ABR-14-99_Suppl1.pdf-13-MAP1B
Genes (24): CAST, CDC42EP1, CHPF, GAP43, IL1A, KATNB1, MAP3K11, MSX2, MTMR6, MYL6, NXPE3, PMM2, RAD54L, RPL7A, SOX15, STK26, TRMT1, TROAP, TSPAN3, UBA6, UGT2B17, WEE1, YARS2, ZNF195

Column: ABR-14-99_Suppl1.pdf-14-CD79A
Genes (24): AAR2, ATP6V0D1, BFSP1, CBX3, CDHR2, CEP131, CHMP6, CPT1A, CTPS1, DGLUCY, EDIL3, EFNA4, EIF4A3, GPT, GUCA2B, ITIH5, LSP1, LYN, PIGR, PUS7, SGCE, SHMT2, SMARCC1, UBL4A

Column: ABR-14-99_Suppl1.pdf-14-YARS1
Genes (24): ABCC3, ALG8, ARMH3, AXL, BDH2, CEBPZ, CKLF, ECE1, FOXF1, IFT56, KCNG1, MRPL17, MRPS30, MTFR1, PLXNA2, RAB15, RNF10, RPE, SASH3, SCNN1B, SLC5A7, TMEM165, UBE2C, VRK2

Column: ABR-14-99_Suppl1.pdf-14-ASTE1
Genes (24): ACAP1, CARS2, CD3E, CDA, CHERP, GATM, GCNT3, GOT1, GUK1, HSPA8, LIMS2, MFNG, NDC80, NOP16, NR2C1, NR3C1, OLFM1, RPS21, SCN4A, STRAP, TBCE, TPR, URI1, ZDHHC18

Column: ABR-14-99_Suppl1.pdf-14-MBNL1
Genes (24): AAK1, AFG2B, ANKS1B, C11orf58, C1QBP, CCDC69, CHN1, COPS7B, DOCK5, DPM2, FUT4, MRPS31, MXI1, MYBBP1A, NCAPH, PDIA5, PTGIS, RPL23, RSRC1, SH3TC2, SLC12A9, SLC3A2, SMOX, UXT

Column: ABR-14-99_Suppl1.pdf-15-PLAAT3
Genes (24): ABI3BP, BMP2, CACNB2, FECH, FXYD6, GABRE, GLA, GPS2, HDC, LTBP4, MTMR3, NELFE, NLGN1, PCID2, PDK2, S100P, SCML1, SLC25A20, TAP1, TCL1A, THUMPD2, TMPO, ZNF200, ZZEF1

Column: ABR-14-99_Suppl1.pdf-15-PLCG1
Genes (24): ACSL4, ADA, ASCL2, ATP2C1, CAPN5, CCDC51, DNMT1, DPT, EXOSC2, ICA1, MFSD11, NUP58, PLXNA1, POLE3, PRKCD, PRMT5, RBM12, RIPK2, SULT1A1, TAF2, TIPIN, TMEM140, TRIM37, ZBTB48

Column: ABR-14-99_Suppl1.pdf-15-CRAT
Genes (24): ARMC7, BLM, COLGALT1, CPEB1, CRIPT, DYNC1LI1, FRMD1, GAS6, KNG1, KRT18, MAGED2, NAB1, NDC1, NOX4, NUP153, OLA1, PDZK1, PPP2R2B, PSMA5, PTBP1, RALA, RIOX2, TFAM, ZNF688

Column: ABR-14-99_Suppl1.pdf-15-KHDC4
Genes (24): ACADSB, ALDH4A1, BTG1, CD7, CXCL3, CYP27B1, DBNDD1, DSN1, DUSP2, ESR1, FAM13B, GALK1, GNG12, IL24, KLK10, MRPL22, PES1, PSMD5, RASSF4, RBM15, SRI, TAX1BP3, VPS72, ZYX

Column: ABR-14-99_Suppl1.pdf-16-PRMT2
Genes (24): ADAMTSL3, AZIN1, BTNL3, DDIT4, GSTM4, HCFC2, MOB3B, NCBP2, NFE2L1, PINK1, PMEPA1, PTDSS1, PWP1, RBM26, RBMS3, RUNDC3B, SCARA3, SELENBP1, SLC9A2, STAU1, SYNCRIP, TBC1D16, TIMM17A, TMEM147

Column: ABR-14-99_Suppl1.pdf-16-MPP6
Genes (24): ADO, AVEN, CD47, CLNS1A, DCTD, EFHD1, GFI1, HMGB3, HSP90AA1, KDELR3, MS4A6A, NANS, OSBPL7, PAAF1, PFKFB2, PROCR, PXMP2, QTGAL, SECISBP2L, SLC20A2, SLC25A32, TMED3, VSIG10, ZFP2

Column: ABR-14-99_Suppl1.pdf-16-PDLIM1
Genes (24): AATF, ADPGK, ALG3, C1orf115, CAMSAP2, CDC23, CDK8, EGFR, EVI2A, FGGY, HAT1, HDHD3, HMBS, IGLL1, KIF14, LITAF, NDUFS2, PMP2, RRAGC, SCAMP3, SCN7A, TCEA1, TCERG1, ZNF415

Column: ABR-14-99_Suppl1.pdf-16-SLC35A3
Genes (24): ARFGEF2, BMERB1, C1orf35, CEP170B, CHAF1A, CNN2, CNTFR, COMT, DHX30, EPHB2, GNG3, NDE1, NEFL, NPTX1, OGFOD1, PCOLCE2, PIGT, PIMREG, PRIM2, PUS7L, RPL6, RPSA, SNAPC4, TNFAIP1

Column: ABR-14-99_Suppl1.pdf-17-ACADVL
Genes (23): ACOT9, AP3S2, CCDC59, CCT7, CSF1R, DES, DMD, DNAI4, FAM107A, GDPD2, GIMAP5, GSK3B, LXN, NAP1L3, PAXIP1, PYGM, RAB14, RLIG1, SAE1, SLC11A2, TTI1, USPL1, ZNF337

Column: ABR-14-99_Suppl1.pdf-17-DLGAP5
Genes (24): ADSL, AGFG2, BUB3, BZW2, CDK1, CELSR3, CENPN, DOCK2, DONSON, EIF3J, ERH, GTF3C3, MEP1B, MTARC2, NUTF2, PDE8A, PRSS22, RAD51AP1, RAPGEFL1, SCARB2, SIRT6, SLC15A1, SOCS6, ZNHIT6

Column: ABR-14-99_Suppl1.pdf-17-TMED2
Genes (24): AK5, ANAPC10, ANAPC13, ARHGAP11A, CCN5, CDCA4, COA4, CORO2A, CYB5R2, EPB41L4B, FMO2, GADD45GIP1, HS2ST1, IER3, LMCD1, ME1, MKNK2, NIF3L1, RNASEH2B, SIGMAR1, SLAMF7, SUMO2, VPS26C, WRAP73

Column: ABR-14-99_Suppl1.pdf-17-PROX1
Genes (24): ARFGAP1, BICD1, CNPPD1, CNPY3, EI24, FARSA, FBXO22, LTA4H, LY6E, MARK2, MIIP, MRS2, NHERF1, NUP43, PCLAF, REXO5, SDHB, SHB, SUCLG1, TBC1D15, THY1, TMEM254, UBE2J1, UBL3

Column: ABR-14-99_Suppl1.pdf-18-ABHD5
Genes (23): ABCC1, ABHD2, ALAD, BET1, BOP1, CAMTA2, CDKL1, CEBPB, CRY2, ENPP3, FRZB, HILPDA, MADCAM1, NEBL, ORC3, P4HA1, PBXIP1, PMM1, PTK2, RORC, SGK2, TEX10, VILL

Column: ABR-14-99_Suppl1.pdf-18-CHRNA1
Genes (24): ACO2, AFF3, CAMSAP1, CCL20, CEL, CLMN, DESI2, EIF3G, EXD3, IDH3A, IFI6, KRR1, MAK16, OSBPL8, PAFAH2, PRSS8, PSMB3, RBKS, RNFT2, SEMA3G, SEPTIN6, SOS2, STX16, SYT17

Column: ABR-14-99_Suppl1.pdf-18-PPIA
Genes (24): ANAPC5, BCCIP, BCL2, CCNB2, CHKA, CTSA, FOXM1, GINS2, GRPEL1, HDAC9, ITPR1, KCNK10, LARS2, MRPS2, NOL7, PDXK, PLEKHA6, PPM1G, RNASEH1, SYNJ1, TEAD4, UCHL5, WLS, YIF1A

Column: ABR-14-99_Suppl1.pdf-18-FASN
Genes (24): CELSR2, CTPS2, DHODH, GRWD1, GTPBP3, GTSE1, LAIR2, LAMC1, MGAT4B, OLFML2A, POLR2K, RGS11, SERPINH1, SFPQ, SLC17A9, SORBS3, SUCLG2, TFCP2, THAP12, TIMM8A, TMEM59, TNFSF10, UAP1, VPS35

Column: ABR-14-99_Suppl1.pdf-19-ECH1
Genes (24): BACE2, CASZ1, CD27, CDK4, DKC1, DOCK10, F12, GLMN, GNL3, GTF2IRD1, HSPD1, IFITM3, IL16, LBR, MBP, NKRF, PADI2, PSMB4, PTPRCAP, RAN, RBM28, RFC3, STAM, SYNE1

Column: ABR-14-99_Suppl1.pdf-19-PRC1
Genes (24): ABCG2, AZGP1, BIK, CKAP5, DAPK1, ENPP2, FNTA, GPN3, GPRASP1, HSPA4, HSPBP1, ING4, KRI1, LCN2, NPY, PFDN6, PRR7, RECQL, RPA3, RRS1, SLC13A2, TASP1, TNFRSF12A, YEATS4

Column: ABR-14-99_Suppl1.pdf-19-SUV39H1
Genes (24): C1QB, C2CD2L, CDC37, DDX60, FZD5, HIPK2, HOXA5, IL20RA, INSM1, MAB21L1, PLEK2, PLPP1, PMPCA, RAB27A, RNASEH2A, SLC25A11, SPRED2, TBC1D19, TMEM248, VDR, WASF2, WNT5A, YTHDF2, ZBTB18

Column: ABR-14-99_Suppl1.pdf-19-IL1RAP
Genes (24): CDC25A, CDK2, COX4I1, FEM1C, IL17RB, JMJD4, KCNA5, MISP, MRPS12, PA2G4, PCNX2, PDPN, PGD, POGK, POP5, PPM1A, RAD51, RUNX1, S100A3, SCLY, STXBP1, TMED1, TMOD1, TRIM2

Column: ABR-14-99_Suppl1.pdf-20-FEV
Genes (24): ACSF2, ADK, ANK3, CACFD1, CASP5, CDHR5, CDIP1, CKB, DAP3, DHDDS, EIF3B, MRE11, NXPE4, PJA2, POLB, POLR1C, SALL2, SERPINE2, SLC25A23, TCEAL2, TRIM27, USP2, USP53, ZNF593

Column: ABR-14-99_Suppl1.pdf-20-LRRC31
Genes (24): APPL2, CR2, DPEP2, EPHA3, EZH2, FLT3, GFRA2, GTF2E1, GYPC, HJURP, HSP90AB1, KIF2C, KLK15, METTL3, MTDH, PDE1A, PPP2R3B, SH3BP4, SNRPB2, SPART, TBL2, TMEM258, ZBTB43, ZNF671

Column: ABR-14-99_Suppl1.pdf-20-EVL
Genes (24): BMX, CDT1, H1-2, KCNMB1, NELFA, PAMR1, POLG2, PRR5L, PSME3, PTK7, RARS1, REG1A, RPL27, RPL7, SGCA, SLC47A1, SLIRP, SPECC1L, ST7, SYPL1, TAF4, TK1, TSPYL5, TXNIP

Column: ABR-14-99_Suppl1.pdf-20-INO80B
Genes (24): ACKR2, BHLHE41, CA9, CALML4, CAPN2, COX7A1, CSNK1E, DPH2, GINS1, JPH2, NCAPD2, NRIP2, NUP210, PPP2R5C, RNF24, RPS6KA6, SETD6, SKA1, SNAP91, STC1, SUZ12, TMEM63A, TWIST1, UBE2I

Column: ABR-14-99_Suppl1.pdf-21-CLN8
Genes (24): AHCYL2, AOC1, CCNB1IP1, CNGA1, DST, GAB1, GPR18, HSPB6, HSPH1, ID3, LGALS9, NRXN1, NTAQ1, POLR1D, PPARGC1A, PSPC1, RCBTB1, SEC31B, SSX2IP, TCN2, TCP1, TMEM97, TRMT112, VSIG4

Column: ABR-14-99_Suppl1.pdf-21-IL17RA
Genes (24): ADCY2, CAVIN2, CLDN5, COL17A1, CUEDC2, CYP2C8, DMXL2, DPY19L4, FOXO4, GNRH1, IQGAP2, MAGI1, MCM2, MTUS1, NKX2-2, NMI, PCBD1, PSMD13, PTCD3, RPS6KA1, S100A11, SNCA, TF, TM6SF2

Column: ABR-14-99_Suppl1.pdf-21-CST1
Genes (24): AIMP2, ATP6V1G2, ATR, CHMP2A, CPSF4, CYP51A1, EIF4EBP1, ELANE, KCNK5, LIMA1, MAP2K1, MAP3K20, MCMBP, MPV17, PANX1, PLK4, PSMB2, PTGDS, RPL28, RXRG, SRRD, TLCD3A, TSN, UTP6

Column: ABR-14-99_Suppl1.pdf-21-FKBP10
Genes (24): ATP1A1, ATP6V1D, BMAL2, CDH11, CHD9, CSPP1, DMXL1, DNAJB5, GZMA, ITGB8, ITK, MLST8, MTAP, NHEJ1, PLEKHB2, RAD23A, RBM42, SLC1A5, SMG9, TAB2, TTLL4, UBXN4, WFDC1, ZBTB7A

Column: ABR-14-99_Suppl1.pdf-22-PRKCB
Genes (24): ADRB2, CD44, CDC6, CHAD, CLCA1, CLK3, DUSP14, EDNRB, GARS1, HYI, JAG2, MARCHF2, MS4A12, PARP1, PLEKHS1, PPP1R16B, PSMB7, SLC44A4, SOSTDC1, STAP2, TPH1, TPSG1, UBFD1, USP39

Column: ABR-14-99_Suppl1.pdf-22-HMMR
Genes (24): ABHD3, ACACA, ANKRD40CL, ATP6V1G1, CDC20, CENPF, DCTN2, EXO1, KLKB1, KRT6B, LRRC17, MAPKAPK3, METTL5, POLR2G, RABEPK, SLC25A14, SLC5A6, SLC6A20, SSBP1, SUGCT, TFCP2L1, TIAM1, UPF3B, XPO6

Column: ABR-14-99_Suppl1.pdf-22-PBLD
Genes (24): ANP32B, ARHGAP25, CDC42EP4, CEP70, EIF5B, ENPP1, GNA15, GPR162, GPRC5D, METTL9, MMP10, MRPL40, MSMO1, PCK2, PEX19, RANGAP1, REXO4, SLITRK3, SNX5, SSR1, TULP3, UNG, VPS37B, ZNF696

Column: ABR-14-99_Suppl1.pdf-22-ATAD3A
Genes (24): ABI2, ACTG2, ASCC2, B9D1, CAB39, CALY, CDH17, CENPM, COL10A1, COL11A1, COX5A, IL6, KIF1A, KTN1, MRPL13, NOC4L, PFKFB4, PHACTR4, RASL12, RPS15A, SLC29A2, TGM2, TYMS, UQCRFS1

Column: ABR-14-99_Suppl1.pdf-23-OLFML1
Genes (24): AQP7, BTBD7, BUD31, CA12, CDC14A, CDC42EP3, CLTB, CTSO, FNBP1, IL18, LAX1, LPCAT4, MRPS10, NAT10, PCNA, PDE7B, PIAS1, PRRG1, PSMG1, SMPDL3B, TARBP1, TCF7L1, TCTA, TOX4

Column: ABR-14-99_Suppl1.pdf-23-SH2B3
Genes (24): ADH6, BDKRB2, BMS1, CCL21, EBI3, EXOSC5, GABPB1, ITGB3BP, LGALS4, LMO3, MAOA, MAP1S, MLXIP, MYL6B, PGR, PPARA, RAD54B, RINT1, SENP5, SIGLEC1, SMC2, SYNM, TM4SF1, WNT2B

Column: ABR-14-99_Suppl1.pdf-23-KRT24
Genes (24): ACAT1, ANXA5, AVL9, CCNO, CDC25C, CFI, CTSS, CYP2J2, GLP2R, INTS5, KAT2A, LPP, LRP8, MCTS1, MMP3, MPP2, PDE3A, PRDX6, PRPS2, RBM47, RIPPLY3, RPL35A, SPDL1, ZNF91

Column: ABR-14-99_Suppl1.pdf-23-MARCHF8
Genes (24): ADAMTS1, ATP5PF, C1orf216, CBX2, COMP, CYCS, DHX34, ELK4, GHITM, IL11, INAVA, KDM1A, MCAT, MINK1, MRPL11, MYL12B, PODXL2, PPM1B, PRPF31, RAB9A, REM1, RPL30, RTL10, TNS4

Column: ABR-14-99_Suppl1.pdf-24-CTSV
Genes (24): BAD, CA7, CIDEB, CIRBP, CRYBA2, CYP3A4, GPATCH3, HHLA2, IFITM1, ITM2C, KLF6, OCEL1, OSBPL3, PAICS, PSMB5, PSMD4, RCL1, RPP40, SACK1E, SRPRB, TBK1, TEX11, TMEM100, TRIM38

Column: ABR-14-99_Suppl1.pdf-24-ZNF132
Genes (24): ANAPC1, APTX, ASB9, ASIC1, ASPM, CALM1, CENPU, COL4A3, DCLRE1A, DHX9, EMD, ETHE1, FABP6, IKZF1, MAGI2, MARCKS, NGFR, NR1H3, PPP1R13B, RETREG1, RFC5, RPS6KA5, TTC23, TUB

Column: ABR-14-99_Suppl1.pdf-24-GSTP1
Genes (24): ACAA2, AURKB, CD207, ELOVL4, ERCC3, FJX1, HNRNPDL, KIF20B, LDHB, LDOC1, METAP2, NEFH, PHF20, PITRM1, PSAT1, PSMD11, PTMA, PTPN11, SECTM1, SIGIRR, TAF1A, TMEM127, VRK1, ZNRD2

Column: ABR-14-99_Suppl1.pdf-24-LAG3
Genes (24): AQP9, ATP5MC3, BUD23, CBX8, CCN4, DERA, DYRK2, FCN3, FOSL1, GCN1, GNB1L, IL13RA2, IL18RAP, KHSRP, LRFN4, MRPS28, NGB, POLA2, SERPINE1, SH3GL1, SLC38A2, SULT2B1, THOC6, UNC5C

Column: ABR-14-99_Suppl1.pdf-25-RPN2
Genes (24): AMMECR1, AP3M2, BTD, CLIP4, FRAT1, GTPBP4, LY86, MAB21L2, MGLL, MTHFD2, MYO1C, NSDHL, P2RY14, PALM, PDK4, PLAGL2, PPA1, RHBDF1, SLC44A1, SMYD3, SRPX, TNFSF12, WDR74, WSCD1

Column: ABR-14-99_Suppl1.pdf-25-ATP6V0A1
Genes (24): AKIP1, ANGEL1, AVPI1, CBX4, DRAM1, EIF2B2, H2AZ1, LGALSL, LRRN2, LSM4, LZTFL1, MAP4K1, MATN2, MRTO4, MYH3, NUSAP1, PCSK7, PLP1, REXO2, RIMS3, SLC30A10, SRPK1, TMEM208, TTC27

Column: ABR-14-99_Suppl1.pdf-25-CACNB1
Genes (24): AIF1, ATP5F1A, BBLN, CDC50B, CFLAR, CPM, FLAD1, HADHA, ITGA2, JAM3, LDLRAP1, MAPRE3, MKNK1, MLX, MYG1, PIEZO1, PITPNC1, PKM, PLPBP, RPIA, RPL13, SLC22A5, SLC41A3, ZAP70

Column: ABR-14-99_Suppl1.pdf-25-PPP2CB
Genes (24): ATP2B1, DOCK6, GNG13, GSTM3, HCAR3, HSPB8, IL1B, IMPA1, KMT5B, MLXIPL, MMP9, POLD1, PRRX1, PSMC3IP, RRP12, RTN4, S100A8, SBNO2, SCP2, SLC9A1, THBS2, UCHL1, VCAN, YPEL5

Column: ABR-14-99_Suppl1.pdf-26-CNNM4
Genes (24): ADD1, ADORA3, ASPHD1, ATP2A3, BTK, CA1, CCT4, CDH3, CEMIP, CPNE1, GCNT2, GPX1, KBTBD11, KIF4A, LMOD1, MEA1, NAA16, NELFCD, NHP2, PSMD14, SERPINB5, SGK1, TAF1D, VWA5A

Column: ABR-14-99_Suppl1.pdf-26-LMNB2
Genes (24): ACKR1, ANXA11, ATP8B1, BRD9, CEP83, COL4A1, CREBZF, DEFB1, GIMAP4, GPER1, GRB10, GRN, LRRFIP2, NEK4, NFKBIE, NOL11, PARK7, RFWD3, RRM1, SEMA4F, SMC4, SRSF2, USP1, YWHAQ

Column: ABR-14-99_Suppl1.pdf-26-ACSL1
Genes (24): APOD, C2, CCPG1, CNN1, EDNRA, EXOSC9, FLRT2, HMOX1, IQCB1, JARID2, MAGED1, PCSK2, PHYH, PTH1R, RAD1, RPL14, RXYLT1, STAT1, SULF1, TEP1, TEX30, TRPV1, UQCC1, WBP1L

Column: ABR-14-99_Suppl1.pdf-26-ATP1B3
Genes (24): ACSM3, ARF3, ATP5PB, CHAC1, CLBA1, COL8A1, DARS2, EEF2KMT, EPHA1, ERBIN, IL1RN, KRT17, MCM5, NRIP1, NUP188, OLFML2B, PAK6, PELO, PPME1, RPL39, TREM1, TRRAP, ZBTB33, ZNF142

Column: ABR-14-99_Suppl1.pdf-27-P3H2; ABR-14-99_Suppl2.pdf-0-P3H2
Genes (9): ACOX1, CACYBP, CDS1, CLU, CNNM2, PKP4, PSMB1, SPOUT1, SULT1A2

Column: ABR-14-99_Suppl1.pdf-27-INTS8; ABR-14-99_Suppl2.pdf-0-INTS8
Genes (9): COXFA4, EMP1, ENO1, FXYD3, H2BC5, KPNB1, NTRK2, UBA52, XRCC1

Column: ABR-14-99_Suppl1.pdf-27-LIG1; ABR-14-99_Suppl2.pdf-0-LIG1
Genes (9): CASP7, CFAP298, MUC4, PLOD1, PSMD8, RAB1B, RPN1, SPTSSA, TMEM161A

Column: ABR-14-99_Suppl1.pdf-27-RPL23A; ABR-14-99_Suppl2.pdf-0-RPL23A
Genes (8): ATP11A, CASP2, ELK1, INHBA, NMT1, PIERCE1, UQCR10, WDR62
